Paper: PMC9720150
Source: Rummagene, which extracts columns of genes from supplementary tables. Genes are given as human symbols even where the study used another organism, and not in the table's order.

Column: Table_1.xlsx-Sheet1-Gene_Symbol
Caption: (43)( Figure 2B ). 351 DEGs between these two groups were screened (Details in **Supplementary Table 1**)  Click here for additional data file
Genes (338): SLC7A2 EPB41L4B MTFR2 TMT1A TCEAL2 CLDN3 DAPK2 ACADL NTRK2 KIF20A CENPF LRRK2 SLIT1 MACROD2 DTX4 TGFA E2F7 ADGRD1 C19orf33 PLEKHB1 CEP55 ADGRF1 VCAN NUF2 ENPP5 EPHA4 THRSP CST6 DUOXA1 VGLL3 UBE2C PDE5A PARM1 ADAMTS2 SHISA2 CCN4 MAD2L1 FCGBP KRT7 CDC50B TPO RGS5 TMT1B SLC26A7 EPCAM KCNJ16 MMP12 ACOX2 PDZRN4 HOPX CLMP SYTL5 PRDM16 L1CAM LOX SACK1D ANXA3 CADM1 CLDN8 STEAP1 RAB25 HS3ST3A1 INPP5J MPP7 ZBED2 AURKA HOXB7 GPX3 TPD52L1 SAMD12 ZMAT1 HSD17B6 STXBP6 CDCA2 PDZK1IP1 ASPM S100A14 NEK2 CCBE1 CLDN1 PRSS16 COL4A4 PXDN CDH1 ST3GAL5 RNF180 GABBR2 TUBB2B LNX1 CDC20 PHEX FOXQ1 TUBB2A CTHRC1 C1orf115 SERPINE1 CYP4B1 CLIC3 FLRT3 MGST1 DIRAS3 BIRC5 CLIC6 SELENBP1 PLCB4 RAI2 NEBL DEPDC1 LMO3 AQP4 CCNB2 IGF2BP3 TFPI2 FOXM1 FAM169A BEX2 GGH ASS1 PDPN PATJ SIX1 C16orf89 MPZL2 ECRG4 COL5A2 STK32A SH3BGRL2 RHOU ABCA8 RGL3 ARHGAP36 TMEM45A PDE8B EIF4EBP1 GPRASP1 SLC16A9 C1orf116 PRC1 ZCCHC12 CCND2 CDH3 HS3ST3B1 RORC CENPW TRIP13 LOXL2 ITGA9 SNAI2 DNALI1 AIM2 SLC27A6 CDKN3 COL12A1 DMD DUOX2 ELMO3 CXCL14 RRM2 MTHFD2 VSTM4 CLIC5 POSTN COL4A3 ANPEP GABRB2 TCEA3 MTCL1 VSIG2 IGSF1 FOLR1 OIP5 SLCO2A1 CLDN10 MAOA MAL2 TMC4 TSTD1 PCSK2 TESC NPAS3 TMEM158 TCERG1L GALNT12 FGFR2 FRMD3 MUC15 HHATL COL8A1 HMMR GFPT2 LRP4 NPNT ADGRG1 SLC16A1 IGFBP6 FIBIN FNDC1 SLC26A4 NUSAP1 PDE1A PCP4 CXCL5 MAL TM7SF2 KCNJ15 NKX2-1 MAGEA6 ADAM12 ST6GALNAC3 TG ERBB3 ILDR1 FAM110C SCD5 AFAP1L2 PPP1R14C MMP13 AIF1L GINS1 FOXD1 COL5A1 SPINT1 SAMD13 WDR72 ALDH5A1 PBK SLC47A1 ST6GAL2 MELK CITED1 ZNF750 SLC6A13 HHEX NR3C2 KLK10 CD24 DAPL1 SHE TTK ATP13A4 AP1M2 TWIST1 DLGAP5 BSPRY DRC11 ATP8A1 UST ADORA2B ENTREP1 ARL4C WT1 SALL1 SLC7A5 TNNT1 SRPX2 SLC34A2 ERP27 KCNAB1 UHRF1 NELL2 TSHR SCEL PARD6B GJB2 LPCAT2 NANOS1 ID4 DOCK3 RNF128 LIPG CSRNP3 MMP9 CXADR TENM2 BUB1 KIF23 MMP1 BEX4 GPRC5A KIF14 UBE2QL1 RXRG LONRF2 COL6A1 NRCAM MGAT4C OCLN LRP2 BUB1B ZSWIM5 ADIRF SFTPB PTX3 ESRP1 PPP1R9A ANLN SERPINA1 TMEM125 SNX22 ABAT PRR15 NCAPG HOXC6 KIF4A KLHL14 TACSTD2 CENPE IKZF2 CHMP4C KIF15 SHCBP1 FOXE1 CLU ADAM19 TENM1 TPX2 ABCC3 SCNN1A TOP2A TNFAIP6 DUOX1 MARVELD2 GPRC5B AGR2 CDKL2 PPL PLPP3 LY75 BEX5 GREM1 HOOK1 IYD NAP1L2 BEND7 BMP7 GPR27 KRT19 PTPRN2
